Paper: PMC6898579
Source: Rummagene, which extracts columns of genes from supplementary tables. Genes are given as human symbols even where the study used another organism, and not in the table's order.

Column: 41598_2019_54517_MOESM3_ESM.xlsx-Sheet1-Unnamed_1
Caption: more likely to be functionally relevant: APC, ATM, AXIN2, BRCA2, BUB1, CDH1, CHEK1, CHEK2, MAP**3**  Supplementary Table 3
Genes (11): APC AXIN2 BRCA2 BUB1 CDH1 CHEK1 CHEK2 MAP3K1 NOTCH3 RAD51D STK11

Column: 41598_2019_Article_54517.nxml--Genetic_Variant
Genes (5): ATM BRCA2 CHEK2 MSH6 MUTYH
